Paper: PMC7522294
Source: Rummagene, which extracts columns of genes from supplementary tables. Genes are given as human symbols even where the study used another organism, and not in the table's order.

Column: 41467_2020_18702_MOESM7_ESM.xlsx-Amplifications-Unnamed_3
Caption: (containing CDKN2A) and 13q13.1 (containing RB1) (Fig. 1a, Supplementary Fig. 3, and Supplementary Data **5**)  Supplementary Data 5
Genes (5): CCND1, MYEOV, TPCN2, LTO1, FGF19

Column: 41467_2020_18702_MOESM7_ESM.xlsx-Amplifications-Unnamed_5
Caption: (containing CDKN2A) and 13q13.1 (containing RB1) (Fig. 1a, Supplementary Fig. 3, and Supplementary Data **5**)  Supplementary Data 5
Genes (32): FBXO45, BDH1, APOD, SLC51A, MUC4, LRCH3, MELTF, SENP5, PPP1R2, TNK2, UBXN7, MUC20, CEP19, RUBCN, NRROS, PIGZ, DRC9, ZDHHC19, NCBP2, TFRC, PAK2, WDR53, PIGX, DYNLT2B, LMLN, RPL35A, FYTTD1, RNF168, DLG1, TM4SF19, SMCO1, PCYT1A

Column: 41467_2020_18702_MOESM7_ESM.xlsx-Amplifications-Unnamed_8
Caption: (containing CDKN2A) and 13q13.1 (containing RB1) (Fig. 1a, Supplementary Fig. 3, and Supplementary Data **5**)  Supplementary Data 5
Genes (30): ZNF345, ZNF567, ZNF850, ZNF790, COX7A1, ZNF607, ZNF793, ZNF260, ZNF829, ZFP30, ZFP14, ZNF568, ZNF540, ZNF420, ZNF529, ZNF461, ZNF570, ZNF573, ZNF571, ZNF565, ZNF566, ZNF146, ZNF875, ZFP82, ZNF585A, ZNF569, ZNF527, ZNF382, ZNF383, ZNF585B

Column: 41467_2020_18702_MOESM7_ESM.xlsx-Amplifications-Unnamed_11
Caption: (containing CDKN2A) and 13q13.1 (containing RB1) (Fig. 1a, Supplementary Fig. 3, and Supplementary Data **5**)  Supplementary Data 5
Genes (7): RALB, GLI2, NIFK, CLASP1, TSN, TFCP2L1, INHBB

Column: 41467_2020_18702_MOESM7_ESM.xlsx-Amplifications-Unnamed_16
Caption: (containing CDKN2A) and 13q13.1 (containing RB1) (Fig. 1a, Supplementary Fig. 3, and Supplementary Data **5**)  Supplementary Data 5
Genes (8): UBAP1, KIF24, DCAF12, MYORG, SPMIP6, NUDT2, FAM219A, UBAP2

Column: 41467_2020_18702_MOESM7_ESM.xlsx-Amplifications-Unnamed_17
Caption: (containing CDKN2A) and 13q13.1 (containing RB1) (Fig. 1a, Supplementary Fig. 3, and Supplementary Data **5**)  Supplementary Data 5
Genes (26): REM1, TTLL9, TM9SF4, DEFB124, MCTS2, DEFB116, POFUT1, DEFB121, DEFB118, PDRG1, DEFB123, DEFB119, TPX2, DEFB115, FOXS1, MYLK2, BCL2L1, HM13, ID1, HCK, PLAGL2, DUSP15, XKR7, CCM2L, KIF3B, COX4I2

Column: 41467_2020_18702_MOESM7_ESM.xlsx-Amplifications-Unnamed_19
Caption: (containing CDKN2A) and 13q13.1 (containing RB1) (Fig. 1a, Supplementary Fig. 3, and Supplementary Data **5**)  Supplementary Data 5
Genes (86): TIMM23, MAPK8, LRRC18, SLC16A9, DRGX, ASAH2, MBL2, ARHGAP22, FXYD4, TMEM72, JMJD1C, ANTXRL, VSTM4, DEPP1, CXCL12, RBP3, ZNF485, PRKG1, AGAP6, ZNF32, ANK3, CSTF2T, DKK1, ZNF488, HNRNPF, CISD1, IPMK, GPRIN2, RASGEF1A, MSMB, TMEM26, ADO, CSGALNACT2, RASSF4, ZNF365, CCDC6, C10orf71, ZWINT, FAM25C, RHOBTB1, PHYHIPL, GDF10, ANXA8, WASHC2C, FAM170B, ASAH2B, C10orf53, ZNF239, BICC1, A1CF, CHAT, PGBD3, SLC18A3, OGDHL, ANXA8L1, RET, GDF2, PTPN20, ZNF22, SYT15, AGAP4, CDK1, TFAM, FAM13C, ARID5B, EGR2, PCDH15, WDFY4, FAM25G, REEP3, SGMS1, RTKN2, NCOA4, ALOX5, AGAP9, UBE2D1, CABCOCO1, FRMPD2, NRBF2, PARG, ERCC6, ZNF487, ZFAND4, WASHC2A, OR13A1, TMEM273

Column: 41467_2020_18702_MOESM7_ESM.xlsx-Amplifications-Unnamed_21
Caption: (containing CDKN2A) and 13q13.1 (containing RB1) (Fig. 1a, Supplementary Fig. 3, and Supplementary Data **5**)  Supplementary Data 5
Genes (16): RASSF10, CALCB, PTH, CYP2R1, COPB1, TEAD1, INSC, CALCA, FAR1, PSMA1, BTBD10, SPON1, SOX6, RRAS2, BMAL1, PDE3B

Column: 41467_2020_18702_MOESM7_ESM.xlsx-Amplifications-Unnamed_23
Caption: (containing CDKN2A) and 13q13.1 (containing RB1) (Fig. 1a, Supplementary Fig. 3, and Supplementary Data **5**)  Supplementary Data 5
Genes (134): BABAM1, OR10H1, GDF15, SUGP2, SLC1A6, ARMC6, B3GNT3, ANKLE1, MRPL34, MYO9B, ABHD8, HSH2D, RPL18A, LSM4, CIB3, JAK3, GDF1, COMP, COLGALT1, OCEL1, RAB8A, ELL, HAPLN4, USHBP1, NWD1, TEKTL1, BRD4, UNC13A, GTPBP3, COPE, C19orf44, CPAMD8, MED26, ZNF101, FKBP8, TPM4, EPS15L1, TMEM38A, HAUS8, ARRDC2, CHERP, CRLF1, NR2F6, PGLYRP2, SLC35E1, MAU2, OR1I1, SMIM7, OR10H5, IL12RB1, PLVAP, CCDC124, RFXANK, MAP1S, UPF1, TMEM221, TSSK6, DDX49, MPV17L2, JUND, NIBAN3, PIK3R2, OR10H3, ANO8, REX1BD, CRTC1, ATP13A1, GATAD2A, HACL2, HOMER3, NOTCH3, FCHO1, AKAP8, IQCN, CYP4F8, LPAR2, KLHL26, EPHX3, PBX4, TM6SF2, BORCS8-MEF2B, PDE4C, PGPEP1, KCNN1, IFI30, CERS1, NXNL1, SLC27A1, F2RL3, SUGP1, DDA1, AP1M1, NR2C2AP, CALR3, OR10H4, CILP2, USE1, UBA52, KLF2, SLC5A5, CASP14, FAM32A, SIN3B, BST2, RASAL3, WIZ, LRRC25, TMEM161A, CYP4F3, OR7C2, TMEM59L, MVB12A, BORCS8, INSL3, NDUFA13, GMIP, CYP4F11, KXD1, YJEFN3, CYP4F12, SLC25A42, MEF2B, NCAN, SSBP4, SYDE1, RAB3A, CYP4F2, ISYNA1, AKAP8L, MAST3, PGLS, OR7A17, OR10H2, CYP4F22

Column: 41467_2020_18702_MOESM7_ESM.xlsx-Amplifications-Unnamed_24
Caption: (containing CDKN2A) and 13q13.1 (containing RB1) (Fig. 1a, Supplementary Fig. 3, and Supplementary Data **5**)  Supplementary Data 5
Genes (78): GSDMD, GML, PLEC, HGH1, ZNF517, SLC39A4, EEF1D, SPATC1, LY6H, GLI4, SCRIB, NRBP2, MAF1, ZC3H3, LRRC14, ZFTRAF1, LY6D, CYC1, RHPN1, SACK1H, FOXH1, CATSPERQ, TOP1MT, ARHGAP39, LYNX1, ZFP41, EPPK1, MAPK15, PYCR3, VPS28, CCDC166, COMMD5, EXOSC4, SCRT1, GPT, ZNF623, SHARPIN, LY6K, HSF1, CPSF1, WDR97, KIFC2, ZNF696, SLC52A2, NAPRT, ZNF251, SCX, PARP10, TIGD5, THEM6, DGAT1, ZNF707, GFUS, ZNF7, BOP1, GPAA1, SLC33A2, MROH6, GPIHBP1, CYP11B1, PUF60, SLURP1, LY6E, ADCK5, ZNF34, OPLAH, LYPD2, RPL8, LRRC24, FBXL6, GRINA, MROH1, MAFA, TONSL, CYP11B2, RECQL4, PPP1R16A, C8orf82

Column: 41467_2020_18702_MOESM7_ESM.xlsx-Deletions-Unnamed_2
Caption: (containing CDKN2A) and 13q13.1 (containing RB1) (Fig. 1a, Supplementary Fig. 3, and Supplementary Data **5**)  Supplementary Data 5
Genes (34): ANKRD37, IRF2, SORBS2, FAM149A, STOX2, SNX25, KLKB1, UFSP2, CFAP96, TLR3, MTNR1A, DUX4, CCDC110, CYP4V2, TRAPPC11, F11, CENPU, TRIML1, FAT1, HELT, FRG2, LRP2BP, PDLIM3, CASP3, SLC25A4, ACSL1, RWDD4, TRIML2, ING2, PRIMPOL, ENPP6, CFAP97, FRG1, ZFP42

Column: 41467_2020_18702_MOESM7_ESM.xlsx-Deletions-Unnamed_3
Caption: (containing CDKN2A) and 13q13.1 (containing RB1) (Fig. 1a, Supplementary Fig. 3, and Supplementary Data **5**)  Supplementary Data 5
Genes (26): KBTBD11, DEFA5, FAM90A14, ANGPT2, DEFB109B, OR4F21, MYOM2, DEFA1B, AGPAT5, DEFB1, DLGAP2, CLN8, DEFA6, MCPH1, DEFB4B, ARHGEF10, ZNF705G, TDRP, ERICH1, CSMD1, ZNF596, FBXO25, DEFA4, DEFA1, XKR5, DEFA3

Column: 41467_2020_18702_MOESM7_ESM.xlsx-Deletions-Unnamed_4
Caption: (containing CDKN2A) and 13q13.1 (containing RB1) (Fig. 1a, Supplementary Fig. 3, and Supplementary Data **5**)  Supplementary Data 5
Genes (5): CKMT1A, PPIP5K1, CATSPER2, STRC, CKMT1B

Column: 41467_2020_18702_MOESM7_ESM.xlsx-Deletions-Unnamed_5
Caption: (containing CDKN2A) and 13q13.1 (containing RB1) (Fig. 1a, Supplementary Fig. 3, and Supplementary Data **5**)  Supplementary Data 5
Genes (21): ZNF236, GALR1, PTGR3, MBP, KCNG2, PARD6G, CNDP1, SLC66A2, NFATC1, TSHZ1, RBFA, ZNF407, HSBP1L1, CNDP2, SMIM21, SALL3, TXNL4A, ADNP2, ATP9B, ZNF516, CTDP1

Column: 41467_2020_18702_MOESM7_ESM.xlsx-Deletions-Unnamed_7
Caption: (containing CDKN2A) and 13q13.1 (containing RB1) (Fig. 1a, Supplementary Fig. 3, and Supplementary Data **5**)  Supplementary Data 5
Genes (240): IPO5, SPRY2, MED4, PDS5B, RAP2A, SERPINE3, LRCH1, TBC1D4, B3GLCT, CCNA1, FLT1, TPTE2, NAA16, FBXL3, ZDHHC20, ATP8A2, SLC46A3, SLC25A30, MTUS2, MRPS31, TTL, EPSTI1, ZMYM2, TSC22D1, KPNA3, LNX2, SOX21, FGF9, DLEU7, PRR20B, RNF6, NEK5, XPO4, SUCLA2, KLF5, STARD13, GPC6, SKA3, RBM26, CSNK1A1L, UFM1, PARP4, NUDT15, PDX1, WDFY2, NEK3, NBEA, VWA8, DGKH, SACS, MIPEP, ZAR1L, KLHL1, GTF2F2, TGDS, OXGR1, CCDC70, SERP2, UBL3, HSPH1, SOHLH2, CCDC122, FAM124A, HNRNPA1L2, ALG11, TDRD3, POLR1D, FOXO1, WBP4, ARL11, LCP1, AMER2, MICU2, ATP12A, TMEM272, MLNR, PRR20C, MTRF1, CKAP2, CRYL1, NUP58, GSX1, GJA3, SLITRK5, DZIP1, RB1, CDX2, SPART, PABPC3, NHLRC3, PRR20A, GTF3A, ALG5, POSTN, SGCG, CLDN10, FNDC3A, DHRS12, TNFRSF19, EEF1AKMT1, PHF11, PRR20D, UCHL3, RCBTB1, RPL21, LATS2, RFXAP, SMAD9, RGCC, GJB6, CDADC1, RNF113B, KLF12, ESD, TNFSF11, MTIF3, POU4F1, SPATA13, SLAIN1, CCDC169, HTR2A, RNF17, FRY, VPS36, DNAJC15, HS6ST3, COMMD6, COG6, TRPC4, DCLK1, SAP18, NUFIP1, MPHOSPH8, SLITRK6, ELF1, ABCC4, N4BP2L1, UGGT2, TUBA3C, ZMYM5, RUBCNL, SPRYD7, GPALPP1, DACH1, URAD, SLC25A15, SHISA2, PCDH17, BRCA2, SLITRK1, MTMR6, SERTM1, CNMD, FAM216B, TPT1, RASL11A, ITM2B, BORA, MAB21L1, EBPL, OLFM4, KCNRG, KCTD4, INTS6, MYCBP2, CPAP, CAB39L, KCTD12, CBY2, PIBF1, GPR12, POMP, PCDH20, KATNAL1, FLT3, CPB2, MRPL57, DIAPH3, PROSER1, CCDC169-SOHLH2, PRR20E, NDFIP2, LMO7, IFT88, GPC5, MEDAG, FREM2, MZT1, THSD1, PCDH9, MBNL2, SETDB2, KL, SIAH3, SUPT20H, PSPC1, DCT, GJB2, STOML3, SCEL, SLC7A1, EXOSC8, WASF3, PCDH8, RFC3, DIS3, PAN3, CDK8, ZC3H13, C1QTNF9B, TRIM13, ENOX1, EDNRB, AKAP11, HMGB1, GPR180, IL17D, CLN5, ERICH6B, ATP7B, LHFPL6, RNASEH2B, OBI1, SUGT1, RCBTB2, C1QTNF9, LACC1, N4BP2L2, KBTBD6, UTP14C, KBTBD7, ALOX5AP, TEX26, DNAJC3, CYSLTR2, RXFP2, LPAR6, USP12, COG3, USPL1

Column: 41467_2020_18702_MOESM7_ESM.xlsx-Deletions-Unnamed_9
Caption: (containing CDKN2A) and 13q13.1 (containing RB1) (Fig. 1a, Supplementary Fig. 3, and Supplementary Data **5**)  Supplementary Data 5
Genes (69): OR2S2, RUSC2, RECK, DCAF10, HRCT1, SPATA31A1, ALDH1B1, ZCCHC7, ANKRD18A, GALT, GBA2, ZBTB5, TRMT10B, ENHO, CCL21, SPAG8, PAX5, EXOSC3, CCIN, NPR2, TPM2, SPATA31G1, CCL27, RPP25L, IL11RA, RGP1, GLIPR2, CCL19, CLTA, ARHGEF39, TESK1, UNC13B, DNAI1, SIT1, ARID3C, SIGMAR1, CIMIP2B, HINT2, TMEM8B, SHB, DNAJB5, MSMP, CA9, STOML2, CNTNAP3, IGFBPL1, SPATA31F1, OR13J1, DCTN3, FRMPD1, CREB3, TOMM5, CD72, POLR1E, TLN1, CCDC107, FAM221B, FBXO10, ATOSB, GNE, GRHPR, VCP, FANCG, SPATA31A3, CNTFR, PIGO, MELK, RNF38, SLC25A51

Column: 41467_2020_18702_MOESM7_ESM.xlsx-Deletions-Unnamed_10
Caption: (containing CDKN2A) and 13q13.1 (containing RB1) (Fig. 1a, Supplementary Fig. 3, and Supplementary Data **5**)  Supplementary Data 5
Genes (1019): RAB5A, DNAJB11, DRC9, C3orf49, IGSF11, TNNC1, FOXP1, ITIH1, SENP7, ZNF717, IQCF1, RNF123, NAA50, TRIM71, PIGX, TMEM89, ARGFX, CP, ATP11B, VIPR1, RHO, PARP15, UTS2B, KY, GABRR3, PROK2, RMP64, MST1R, SLC26A6, GPR160, ASB14, ABTB1, MCM2, ANO10, CEP19, GUCA1C, THRB, DPPA4, KLHL40, TREX1, CD47, HRG, THUMPD3, DYNLT2B, CFAP100, TRMT10C, CNOT10, ABCC5, BRPF1, WDR5B, FAM162A, EAF1, PXK, USP19, CTDSPL, WWTR1, B4GALT4, FANCD2OS, HHLA2, CHMP2B, LMCD1, TF, TRIM42, XCR1, SUCLG2, ADCY5, KALRN, HCLS1, ACP3, NT5DC2, TBC1D23, CLDN11, MBNL1, DUSP7, ECT2, DNASE1L3, CEP70, IFRD2, CCDC13, HYAL1, CMSS1, ZNF385D, TOP2B, P3H2, MON1A, LEKR1, P2RY12, USP13, ATR, MLF1, MUSTN1, MUC20, EPM2AIP1, SLITRK3, MSL2, NEK10, NCBP2, ST3GAL6, FBXO45, RAB6B, KIF15, TMEM158, PTPRG, UBA3, PRKAR2A, ABHD14B, PRKCI, EXOSC7, EDEM1, RARRES1, UCN2, BBX, KIAA1143, SUMF1, LRRC15, TTLL3, PLXND1, ZXDC, GFM1, LRCH3, FAM131A, GASK1A, GRAMD1C, QTRT2, MRAS, PPP2R3A, TRA2B, TMEM39A, TXNRD3, GOLGB1, IP6K2, ABCF3, AHSG, GK5, LYZL4, APOD, TSC22D2, SELENOK, WDR49, PSMD6, MYD88, C3orf52, COL7A1, IQCJ, DPPA2, CCDC39, ZNF589, ARHGAP31, CDHR4, CLRN1, PIK3R4, PP2D1, IL17RD, SYN2, FOXL2NB, XPC, IMPDH2, HYAL2, NKTR, SPATA12, PLXNA1, LPP, BCHE, ROPN1, ACAD9, GMPPB, ARMC8, PODXL2, C3orf38, PLS1, PRSS50, B3GALNT1, WDR6, BTLA, CLEC3B, PPM1M, CHDH, IL20RB, HYAL3, CCDC50, CD86, GP5, NEK11, PCYT1A, CLASP2, CACNA2D2, SOX2, NECTIN3, SPINK8, PRR23C, KBTBD12, TMEM115, CFAP20DC, CDCP1, ZIC1, CYP8B1, CPN2, FAM3D, APEH, ENTPD3, MTMR14, ALG1L2, TLR9, GNAI2, KPNA4, XYLB, EMC3, ATP2B2, EFCC1, ZNF80, TCAIM, ZNF662, OR5AC2, CDC25A, STIMATE-MUSTN1, CHRD, ROPN1B, TFG, TMF1, CTNNB1, SLC51A, ZKSCAN7, IQCJ-SCHIP1, ZNF35, IQCF2, GPD1L, OTOL1, SH3BP5, MLH1, RBP1, SPTSSB, CCDC54, YEATS2, IL17RC, SPATA16, TMCC1, KCNMB3, SSUH2, SMARCC1, HSPBAP1, SIAH2, GORASP1, OR5K3, SNTN, ABHD5, DZIP3, NME9, ZNF660, CHL1, SMCO1, EIF4E3, RFC4, ZBBX, GOLGA4, SLC49A4, INKA1, CRIPTO, SLMAP, SLC6A1, RYK, MOBP, PLXNB1, SHISA5, EPHB3, KLHL24, ATP6V1A, UPK1B, MISO1, UBXN7, KCNMB2, TRNT1, UQCRC1, SKIL, SUCNR1, RRP9, PRICKLE2, AGTR1, ACY1, SCN5A, CCR1, NME6, PCNP, RPL24, ITPR1, TAFA1, LHFPL4, TUSC2, PCBP4, MCCC1, PRR23A, ZBED2, KIF9, TADA3, CPNE9, SEC62, SETD5, MITF, CCR2, AP2M1, GRK7, ERC2, EIF4A2, STAG1, AMIGO3, H1-8, HACD2, ACTR8, UBA7, EXOG, WNT7A, CDV3, KBTBD8, SLC22A14, DNAJB8, FRMD4B, WDR53, LSG1, ZBTB11, GOLIM4, HPS3, RNF13, UBE2E1, VPS8, NMD3, IP6K1, POGLUT1, ABHD14A, CCR9, PPP1R2, TAMM41, MYNN, PDCD10, IFT80, CNTN6, IQCF5, IL17RE, STAB1, XRN1, KLHL18, NR1I2, TEX55, CAMP, HRH1, COL8A1, COMMD2, TCTA, SRGAP3, CHCHD4, RYBP, RPSA, LZTFL1, CLDN1, SNRK, IRAK2, EIF2B5, GLYCTK, SCN10A, THOC7, RAB43, CISH, RAB7A, CGGBP1, U2SURP, TRANK1, OR5H6, GMNC, SEMA5B, POU1F1, DOCK3, ASTE1, SCN11A, POLR2H, MELTF, HMCES, CD200R1L, MYRIP, BTD, SERPINI2, NUDT16, SST, TEX264, CFAP91, ARIH2, KCTD6, ZMYND10, USF3, TBCCD1, MKRN2, APPL1, COL6A6, TNIK, CD200R1, GYG1, TRAT1, SYNPR, P4HTM, SACM1L, SPSB4, RFTN1, GRIP2, OSTN, CCK, TPRA1, SELENOT, DHX36, AMT, SPCS1, XXYLT1, MYH15, CCR5, HTR3E, LMLN, CEP15, KNG1, FHIT, PXYLP1, CLDN18, DALRD3, PHF7, SFMBT1, PPM1L, FAM194C, RPL39L, SLC2A2, LSM3, VHL, KLF15, CHCHD6, LRRN1, TMEM212, CCDC191, CFAP92, NXPE3, C3orf62, PPP4R2, RTP3, RPL22L1, IQSEC1, ARF4, FBXW12, CAPN7, RSRC1, PARL, HIGD1A, SOX14, GNAT1, CCR4, CCDC12, UMPS, ZNF654, RNF7, NISCH, ANKUB1, KCNH8, ACAP2, NFKBIZ, TM4SF4, OR5H15, CASR, CD96, ARL6, CMTM8, ADPRH, SS18L2, OR5K1, SHOX2, SLC6A11, RBMS3, HTR3D, ZBTB47, MRPS25, KRABD1, RPUSD3, CCNL1, PLSCR1, PLCL2, H1-10, MRPL3, KPNA1, NLGN1, C3orf22, TNFSF10, DNAJC19, USP4, PARP9, CLSTN2, KAT2B, GPR27, HEMK1, GLB1, ZNF639, P2RY13, ANKRD28, BSN, MB21D2, TIMP4, ZBTB38, NPRL2, SUSD5, PLCD1, ECE2, PPARG, ITGB5, EAF2, CCDC174, PROS1, MAP6D1, FRG2C, POLQ, ST6GAL1, CCDC14, POPDC2, GPR149, NGLY1, OR5H1, IMPG2, FXR1, ACTRT3, B3GNT5, OSBPL11, RPP14, PBRM1, PFKFB4, GCSAM, SLC6A20, MRPL47, ZNF621, TMEM40, LTF, KLHL6, ZBTB20, MUC4, FBXO40, TTC21A, CCDC66, NCEH1, PAQR9, GALNT15, TMEM108, TIPARP, CCR8, PDIA5, TMIE, CAMKV, MAPKAPK3, MST1, SNX4, TBC1D5, SLC12A8, MFSD1, OR5H2, MAP3K13, LAMP3, RUBCN, GPR171, ACOX2, ERICH6, RAF1, ABI3BP, CADM2, IL12A, DHFR2, NR1D2, ATP1B3, LRRC3B, SEC61A1, C3orf18, RPL35A, ULK4, OGG1, EEFSEC, TRIM59, COPG1, MANF, SERPINI1, MCF2L2, SENP2, PEX5L, CLDND1, FAM43A, LAMB2, TOPAZ1, EIF2A, SLC6A6, THPO, CACNA2D3, CD200, EHHADH, AADAC, SLCO2A1, TMEM42, PLCXD2, IL17RB, ALAS1, DCBLD2, KCNAB1, ITIH3, PTH1R, RPN1, FILIP1L, HDAC11, RASA2, ZNF860, ESYT3, DBR1, PLSCR2, CCR3, BCL6, SGO1, GTPBP8, RETNLB, RFT1, GATA2, ATXN7, DNAH1, ZNF148, COL6A5, ISY1, RTP4, ABHD6, RNF168, ZDHHC3, FBLN2, DLG1, GBE1, MFN1, AMOTL2, POMGNT2, GNL3, EBLN2, IQCF6, RTP2, LNP1, SLC15A2, ADIPOQ, GADL1, ISY1-RAB43, FAM107A, TGM4, ATP13A4, ARL6IP5, ARPC4-TTLL3, MBD4, SLC9A9, CPA3, RIOX2, LIPH, NMNAT3, ALG3, MAGEF1, BFSP2, UBA5, CYB561D2, GPR156, EFHB, SEMA3F, BRK1, NCK1, LSMEM2, UBE2E2, PTX3, ARPC4, PLOD2, ROBO2, VGLL4, ROBO1, FGF12, ATG7, FYCO1, UBP1, TM4SF1, OR5K2, TMA7, TMEM207, STAC, SAMD7, SENP5, NDUFB4, LARS2, ALDH1L1, ATP13A3, FGD5, CBLB, HACL1, SLC9C1, TMEM44, UROC1, SETMAR, EIF4G1, PDHB, NSUN3, FAIM, METTL6, CAV3, CNTN4, PCCB, DCAF1, XIRP1, VILL, TIGIT, SLC25A38, GPR15, EIF1B, IL5RA, TMPRSS7, TATDN2, CLCN2, RUVBL1, HGD, P2RY1, PLCH1, RAD54L2, PTPN23, HTR1F, PARP14, MED12L, SIDT1, ZNF620, UQCC5, ALCAM, TBL1XR1, MYL3, RPL32, SEMA3B, PARP3, CEP97, EOGT, GP9, TASOR, TMEM41A, CFAP44, RPL14, NDUFAF3, JAGN1, EIF5A2, SLC25A26, MIX23, PLA1A, NUP210, NKIRAS1, LRRC2, ACTL6A, LRRC58, BOC, EFCAB12, PLD1, TRAK1, CELSR3, LSAMP, GRM7, TP63, SRPRB, GHRL, PLAAT1, CRTAP, CCDC51, ATRIP, RBP2, SCAP, QRICH1, IL1RAP, ILDR1, CCDC80, CHST13, GNB4, SLC25A36, SETD2, IQCB1, FSTL1, DTX3L, TFRC, VEPH1, GRM2, MGLL, ACAD11, CD80, RAD18, HESX1, NBEAL2, CNTN3, OXTR, ATP2C1, ALS2CL, RARB, NIT2, PIK3CB, CMC1, DGKG, WDR82, IQCF3, MUC13, EOMES, ZCWPW2, ADGRG7, ZPLD1, CRELD1, SEC13, DNAH12, DRD3, HES1, ARL13B, CSPG5, OPA1, AADACL2, TRH, SEC22C, PIK3CA, TFDP2, GSK3B, TM4SF19, FBXL2, GPR87, HLTF, NICN1, GPR62, PHC3, HHATL, NPHP3, EPHA3, TOMM70, DAG1, DCLK3, ARL14, CAND2, LMOD3, SLC22A13, SEC22A, VGLL3, CAMK2N2, MECOM, DCP1A, MRPS22, ELP6, RABL3, CRBN, MAP4, HTR3C, ATG3, TGFBR2, HEG1, TMPPE, SCHIP1, STXBP5L, AZI2, IFT122, CHST2, SI, GTF2E1, SLC25A20, A4GNT, NRROS, BAP1, BDH1, TRAIP, SLC35G2, SLC35A5, DNAJC13, CIP2A, ZIC4, LXN, FYTTD1, TOPBP1, PRR23B, POC1A, RBM5, DZIP1L, CRYGS, ZNF445, LRRFIP2, TIMMDC1, DHX30, RBM15B, ETV5, ZDHHC23, MORC1, PDE12, ITGA9, COLQ, TM4SF18, CEP63, ADAMTS9, COX17, MYLK, SEMA3G, STIMATE, NR2C2, DCUN1D1, ACVR2B, ARHGEF26, CMTM6, RTP1, SLC33A1, ARL8B, RBSN, PIGZ, ZDHHC19, ANAPC13, DVL3, CPNE4, PYDC2, RPL29, DIPK2A, FOXL2, EPHA6, FETUB, PRKCD, OXSR1, TTC14, GAP43, PLSCR5, GMPS, TPRG1, NCKIPSD, PAK2, C3orf70, KLHDC8B, CSTA, FEZF2, EPHB1, ZNF197, WDR48, CNBP, PDCD6IP, LRRC31, SPICE1, NEK4, PFN2, ATP13A5, DAZL, ACAA1, LIMD1, CMTM7, MAGI1, IHO1, LRTM1, ZNF502, CX3CR1, SERP1, SLC41A3, CCDC71, IGSF10, SLC38A3, DLEC1, RBM6, SLC4A7, MASP1, TMEM43, CACNA1D, CLDN16, LRIG1, TSEN2, PHLDB2, PCOLCE2, ZNF501, ABHD10, CPB1, TMEM45A, STT3B, OSBPL10, CCRL2, PSMD2, TKT, NAALADL2, FNDC3B, IFT57, BHLHE40, PLSCR4, DPH3, TAFA4, ARPP21, TNK2, MME, CADPS, IGF2BP2, C3orf80, STX19, NDUFB5, ZNF619, CAMK1, COPB2, GPX1, OXSM, OR5K4, ABHD14A-ACY1, DYNC1LI1, OR5H14, CXCR6, ZMAT3, LRRIQ4, VWA5B2, ARHGEF3, SLC7A14, SATB1, ITIH4, FANCD2, WNT5A, SMC4, CIDEC, RASSF1, OXNAD1, DENND6A, FLNB, CPOX, P2RY14, RHOA, TWF2, RAP2B, SSR3, SHQ1, PRRT3, GHSR, CSRNP1, GLT8D1, TRPC1, GXYLT2, RPL15, LRRC34, PDZRN3, TAGLN3

Column: 41467_2020_18702_MOESM7_ESM.xlsx-Deletions-Unnamed_11
Caption: (containing CDKN2A) and 13q13.1 (containing RB1) (Fig. 1a, Supplementary Fig. 3, and Supplementary Data **5**)  Supplementary Data 5
Genes (255): MBP, MC4R, HRH4, MTCL1, HMSD, ANKRD30B, STARD6, CDH2, AQP4, CNDP1, LMAN1, ANKRD12, NDC80, ARK2N, ELAC1, CDH20, MYO5B, KCTD1, ZNF236, BOD1L2, FECH, RNMT, SMAD4, ZSCAN30, ACAA2, ABHD3, NARS1, LAMA1, TWSG1, GATA6, MIB1, PRELID3A, TNFRSF11A, SETBP1, TSHZ1, PTGR3, TYMS, INO80C, DSG2, CXXC1, VPS4B, FHOD3, POLI, C18orf21, MEP1B, ATP8B1, TRAPPC8, IMPACT, ZNF516, CABYR, SLC25A52, C18orf54, DTNA, NFATC1, MYL12B, FBXO15, ANKRD29, SERPINB8, PPP4R1, CCDC178, ROCK1, ZNF521, TXNDC2, SERPINB5, SLC14A1, APCDD1, RNF125, EMILIN2, CHST9, MYL12A, CELF4, OSBPL1A, SIGLEC15, DIPK1C, POTEC, ELP2, COLEC12, KATNAL2, NDUFV2, CTDP1, MIMS1, GALNT1, ZNF532, MBD2, CD226, CIDEA, CLUL1, PTPRM, KCNG2, KIAA1328, CCDC102B, RPRD1A, TUBB6, SPIRE1, LOXHD1, USP14, MPPE1, CTIF, ONECUT2, NETO1, TAF4B, DSG3, HSBP1L1, LPIN2, NEDD4L, NPC1, ATP5F1A, DOK6, ZNF519, SALL3, SERPINB12, ZNF397, CBLN2, DSC1, MBD1, MAPK4, GAREM1, MOCOS, SEH1L, SYT4, KLHL14, MRO, SERPINB2, TPGS2, RBBP8, TMX3, GALR1, SKA1, ADNP2, SLC35D4, SERPINB11, DSEL, MALT1, CHMP1B, ST8SIA5, SMIM21, RPL17, TMEM200C, CCBE1, DLGAP1, SERPINB4, RAB12, PIGN, TGIF1, TIMM21, SLC39A6, ME2, BCL2, CNDP2, CABLES1, CPLX4, ASXL3, ARK2C, MEX3C, ZBTB14, ZCCHC2, CEP192, PIEZO2, DSC2, ZBTB7C, B4GALT6, PARD6G, TXNL1, CCDC68, RTTN, EPB41L3, PIAS2, PSMG2, DSC3, IER3IP1, EPG5, C18orf63, PSTPIP2, ALPK2, DCC, GRP, MAPRE2, LDLRAD4, PTPN2, ST8SIA3, SMAD7, ATP9B, CETN1, ZNF407, SS18, WDR7, RNF138, RNF152, RAB31, SERPINB3, VAPA, NOL4, ADCYAP1, TTC39C, DSG1, ZNF396, MC2R, METTL4, HAUS1, LIPG, SERPINB13, CFAP53, SEC11C, CTAGE1, LRRC30, HDHD2, GREB1L, LAMA3, YES1, SMAD2, THOC1, ENOSF1, SNRPD1, PSMA8, ZNF24, TXNL4A, C18orf32, SLC14A2, RALBP1, RBFA, CDH7, RIOK3, RAB27B, RELCH, RAX, ARHGAP28, AKAIN1, CYB5A, TCF4, CDH19, TTR, MYOM1, DYM, SMCHD1, DYNAP, SERPINB7, L3MBTL4, KDSR, MC5R, SOCS6, PIK3C3, SERPINB10, CEP76, PHLPP1, IMPA2, PMAIP1, ELOA2, ESCO1, GNAL, DSG4, AFG3L2, RIT2, RMC1, SLC66A2, NAPG

Column: 41467_2020_18702_MOESM7_ESM.xlsx-Deletions-Unnamed_12
Caption: (containing CDKN2A) and 13q13.1 (containing RB1) (Fig. 1a, Supplementary Fig. 3, and Supplementary Data **5**)  Supplementary Data 5
Genes (213): DSCAM, PCNT, HEMK2, CXADR, AIRE, TFF1, RRP1B, KRTAP20-4, IGSF5, MRPS6, BAGE4, KRTAP12-4, MORC3, SYNJ1, HSPA13, DNMT3L, EPCIP, DOP1B, KRTAP10-7, IFNAR2, MAP3K7CL, USP25, MIS18A, BACE2, WDR4, APP, USP16, MRPL39, RIPPLY3, KRTAP21-1, CFAP298, KRTAP10-1, KRTAP10-9, YBEY, ZBTB21, HSF2BP, CSTB, KRTAP19-3, TMPRSS15, B3GALT5, RUNX1, TFF3, DNAJC28, HUNK, ETS2, SLC5A3, COL6A1, CBR3, MX2, SUMO3, KRTAP6-3, KRTAP10-3, ADARB1, CLDN17, COL18A1, IL10RB, IFNAR1, BACH1, CFAP410, CHODL, KRTAP11-1, PCP4, CYYR1, TCP10L, KRTAP20-3, KRTAP10-4, MRAP, CRYZL1, PRDM15, GRIK1, TRAPPC10, UBASH3A, KRTAP20-1, DONSON, PCBP3, SLX9, SCAF4, KRTAP21-3, KRTAP19-7, KRTAP15-1, KRTAP25-1, PDXK, KCNJ6, C21orf58, FTCD, PRMT2, COL6A2, KRTAP13-1, KRTAP20-2, BAGE3, TMPRSS2, GET1, NDUFV3, KRTAP12-3, TTC3, LIPI, OLIG2, SH3BGR, CHAF1B, U2AF1, NRIP1, UMODL1, PKNOX1, SIK1, KRTAP6-1, KRTAP19-5, KCNE2, ADAMTS1, KRTAP10-5, GABPA, TSPEAR, SOD1, PTTG1IP, HMGN1, KRTAP12-2, HLCS, GART, KRTAP10-8, KRTAP24-1, KRTAP27-1, ERG, CLIC6, KRTAP13-3, BAGE, UBE2G2, LRRC3, BAGE5, IFNGR2, POTED, NCAM2, SETD4, RCAN1, POFUT2, KRTAP19-8, ICOSLG, EVA1C, KRTAP22-1, SLC37A1, CCT8, BTG3, ITGB2, KCNJ15, SPATC1L, BRWD1, RWDD2B, RBM11, SAMSN1, CBS, KRTAP19-4, RRP1, KRTAP10-6, KRTAP6-2, GATD3, PIGP, RIPK4, PFKL, TMPRSS3, LSS, CBR1, DYRK1A, DIP2A, MCM3AP, KRTAP19-2, ITSN1, MX1, KRTAP19-1, SON, KRTAP21-2, S100B, TFF2, KRTAP10-2, LCA5L, ATP5PO, KRTAP8-1, OLIG1, ATP5PF, LTN1, ABCG1, KRTAP12-1, AGPAT3, PDE9A, SMIM11, KRTAP23-1, RSPH1, SLC19A1, KCNE1, FAM3B, PSMG1, SIM2, KRTAP10-12, JAM2, TRPM2, PWP2, KRTAP10-10, ADAMTS5, KRTAP26-1, C21orf91, KRTAP13-4, TMEM50B, C2CD2, TIAM1, CLDN14, CLDN8, KRTAP22-2, CRYAA, KRTAP13-2, URB1, TPTE, PAXBP1, VPS26C, KRTAP10-11, KRTAP19-6, KRTAP7-1

Column: 41467_2020_18702_MOESM6_ESM.xlsx-OncodriveCLUST-Supplementary_Data_4_Significantly_Mutated_Genes_Identified_by_OncodriveCLUST
Caption: (MutSigCV, MuSiC, OncodriveCLUST, and Oncodrive-FM) identified significantly mutated genes (Fig. 1a and Supplementary Data **4**)  Supplementary Data 4
Genes (31): TMEM132D, COL11A1, NBPF10, MADCAM1, TCHH, TTN, BRAF, KMT2D, TP53, TMEM132B, MSH4, PIK3CA, CPED1, GLI3, DCAF12L1, PCDH17, LRP1B, RPTN, TEP1, CSMD3, CSMD1, PTPRD, ROBO2, CACNA1E, KRAS, TTBK1, KRTAP4-7, TEX15, HRNR, NBPF1, MUC4

Column: 41467_2020_18702_MOESM11_ESM.xlsx-Fig_3A-GeneName
Genes (76): EPB41L5, CLDN4, ITGB6, EPN3, EVPL, TSKU, KLC3, ELMO3, RBPMS, EPPK1, PRR5, LIX1L, TACSTD2, FXYD3, GRHL1, EPHA1, GRHL2, AP1M2, MPZL2, ST14, S100A14, DSP, PATJ, CDH3, PRSS22, EPCAM, HNMT, MUC1, PPARG, KDF1, C1orf116, PRSS8, CRB3, CARD6, CDC50B, TC2N, AXL, STAP2, ZEB1, MMP2, TMC4, ESRP1, ERBB3, ANKRD22, ADGRF1, TGFBI, XXYLT1, MAL2, ADGRG1, SH3YL1, VIM, TJP3, SSH3, SERINC2, BSPRY, CLDN7, CDS1, MAPK13, RAB25, F11R, KRT19, SHROOM3, CDH1, ENPP5, TNFRSF21, KRTCAP3, TMEM45B, MPP7, TMEM125, GALNT5, ANTXR2, SPINT2, GALNT3, SCNN1A, FN1, NRP1

Column: 41467_2020_18702_MOESM11_ESM.xlsx-Fig_3D-GeneName
Genes (26): TMC4, EVPL, ERBB3, TGFBI, CLDN7, SCNN1A, RAB25, TACSTD2, AP1M2, STAP2, S100A14, ADGRG1, FXYD3, KDF1, KRT19, CDH1, VIM, ITGB6, GRHL2, ST14, EPCAM, CRB3, ESRP1, PRSS8, ZEB1, KRTCAP3

Column: 41467_2020_18702_MOESM11_ESM.xlsx-Fig_4C-Unnamed_0
Genes (8): ST13, ZNF398, SRFBP1, CASP1, GTF2H4, TUFM, ARHGEF7, TP53
